Paper: PMC3743918 (part 1 of 2)
Source: Rummagene, which extracts columns of genes from supplementary tables. Genes are given as human symbols even where the study used another organism, and not in the table's order.

Column: pone.0071059.s007.xls-Sheet1-Unnamed_1
Caption: three gene network complexes as shown in Figure 7A–7C (the gene lists are in **Table S7**)  Functional network complexes and modules. Signature genes of each comparison gave functional network complexes. The highly connected network regions are so called modules that could play vital role in diseases development. Table S7 describe the top two modules of each complex.(XLS)  Click here for additional data file
Genes (6): CAV1 SIX1 MAP1A MYB BMPR2 PRKCZ

Column: pone.0071059.s004.xls-Sheet1-Unnamed_3
Caption: regulated genes for each comparison together with fold changes and p-values are listed in **Table S4**  Expression patterns for each comparison. Unsupervised clustering analysis (TWC method) was carried out to figure out general expression pattern for each comparison. Between normal and IPF, 20 out of 27 normal and 38 out of 48 IPF can be generally separated by 2,946 up regulated and 466 down regulated genes. Between normal and sarcoidosis, 17 out of 27 normal and 16 out of 21 sarcoidosis samples can be described by 920 up regulated and 176 down regulated genes. By comparing with sarcoidosis, IPF has 2,051 up regulated and 961 down regulated discriminative genes. Table S4 lists all discriminated genes for the above analysis, and the fold change and the corresponding p-value is calculated for each gene.(XLS)  Click here for additional data file
Genes (459): LGALS4 SASH1 GYPE GABARAPL1 BEX2 ANGPTL7 AMBP PHLDB2 UPB1 GRID2 CUL3 SEMA5A CEMIP2 SPRY4 SH2D3C SYNPO2L PRAC1 PTPN21 AADAC CLIC5 ESAM TNS1 PRTG C4BPA MEGF11 FMO5 TBX3 MYO9A F11 KCNMB4 TMIE KLRF1 LRRN3 FAM204A AKAP13 STARD13 PTPN1 GALNT18 VEPH1 SUSD2 FRY KCTD14 SEC14L4 CFL2 SOCS2 ICAM2 SH2D1B TMEM125 ICAM4 BMP2 PRSS8 RNF128 SOSTDC1 EFNA1 FZD8 DHRS2 CD55 HPCAL1 GARRE1 ICAM5 SLCO2A1 ASRGL1 FZD5 ADCY8 GIMAP5 HEY1 JUND CLEC1B CD58 PIP5K1B TSPAN12 ADRA1A TAMALIN LIMS2 PAPSS2 EPB41L5 LRRC32 LAMP3 GPD1L CYP51A1 BCL6B RILP STK31 HHIP TSPYL2 EPOR TM4SF4 SEMA3B MATN3 CAT HOXD1 MID1IP1 PKNOX2 ZNF165 MCCC1 LNX2 MTRR PRPH WWC3 PHF2 CAV2 RIPOR1 GDF10 COLGALT2 ERG LIM2 AOC3 C8A SYP ACADL UNC13B POPDC3 KIF13A PARD6B PLA2G1B OTULINL SLC6A14 TMEM243 TIMP3 HBEGF USP44 CD300LG ODC1 ZNF597 SLC39A8 CNTN6 MPP3 DACH1 CDKL2 C1orf198 KLF6 UNC13D HYAL1 EGFL7 DAPK2 C1orf115 TRPC3 MUCL3 CD83 COL4A3 RASSF7 HECW2 RAPGEF4 IGFALS HEYL MAL2 AQP4 HYAL2 PTP4A1 CAVIN2 STK17A GPRC5A FCN3 MICAL2 EPN2 NOVA2 GATA2 ATP8A2 DNM3 DPP6 TENT5B FAM107A DCAF1 CCIN IGSF3 AFF3 COL13A1 CACNG4 SHANK2 SCARF1 CYP3A5 TAL1 ERRFI1 WFDC12 CCNB3 TSPAN7 TOX SELENBP1 CLIC3 FLT4 KLF2 NDRG4 NPR3 ACRBP CDKL5 AHNAK ALOX12 ADRA1B SNX25 PCDH12 CHPT1 RASIP1 CHRM2 WFS1 MGAT5B ABCA3 DOT1L VEGFC ANOS1 INPP1 ADRB2 TINCR ID1 SEMA6A TTN IL13 LONRF3 OCLN RAB17 RGN FASN MYRF SAG LGALSL TCAP ARMC5 CGNL1 SLCO1A2 CAV1 PITPNM2 KLF4 ZBED2 DUSP6 ITPRID2 ARHGEF10 TES SH3RF1 AMOTL2 S100A3 FAM110D SGCG SC5D TJP1 BDNF BTNL8 RAPH1 MYH2 GRIA1 TMEM245 CTNND2 MME EFCC1 ADRB1 MISO1 GPR4 TUFT1 TSC22D2 ANXA1 PPFIBP1 MLPH HSD17B6 HOMER1 SLC26A9 AGER AGRP WFIKKN1 TMEM88 SLIT2 GOLT1A PVR PXN ADAMTS8 CBFA2T3 SCHIP1 EXPH5 DCC HMGCS1 GAB2 ZNF24 EIF5 HPGD PER3 GATA6 KHDRBS3 LMCD1 PTPN5 SPRING1 TANC1 F3 HLF PNMT CRTAC1 MTHFR GNAT1 DLL4 KL CHRM3 PPP2R5A STC1 CA4 PRX MTARC1 AGTR2 APOH SOX17 MAPT STARD8 RND1 EDNRB SLC1A1 IL20RA CMTM8 SFTPD NDRG1 MDGA1 TNFRSF12A DLC1 OLFML2A PLA2G3 SLITRK2 RNF182 SLC27A3 CCDC42 STXBP6 MAFK RGS16 ACOXL PTPRB ACTN2 ELAVL1 UCP3 NKD1 LDLR VEGFD SLC27A6 SPACA4 PIGA LRP4 JPH1 MIDEAS CYP3A4 UPK2 HIF3A KDR FKBP1B PDZD2 MAGI1 PCSK9 GHRHR MYO10 STX11 CREB5 SYN2 DAO LGI3 LMO7 EMP2 NCR1 GDF5 EDA CYP17A1 EYA3 CLDN18 HMGCR BFSP1 NRG1 SLCO4C1 TMEM87A NINJ2 CACNA2D2 NTN4 USP13 MAOA LRRC19 ST6GALNAC5 SDC4 C1orf21 ITIH2 FOSB ANXA3 NEDD4L NOTCH4 AFF2 KCNG3 TRIB1 CHCHD7 ETS1 P3H2 ANK3 GRM8 FADS3 HOXA6 TUBB6 NRGN TMPRSS6 TMEM97 SBDS ZNF655 GARIN4 PRDM16 IBA57 MAPK4 LRRK2 CLEC1A SLC22A3 COL4A4 NR3C2 ADGRF5 ICAM1 SLC5A9 STX12 PGC CITED2 RBP2 TMEM100 ETS2 NDEL1 PALD1 SH3GL3 SLC5A10 TM4SF1 TNNC1 FOXF1 HMGCS2 SPOCK2 EFNB2 RETN GPM6A SERPINB1 ROBO4 DENND3 SLC6A4 RBM17 TMC7 USP25 SOX7 DGKD CA2 SPRYD7 EPAS1 PTGS2 SCEL FSTL4 CAV3 BTNL3 BEX1 FGFR4 SNX22 TP53BP2 RPS6KL1 FXYD4 INMT RHOBTB2 CACNB1 LAMA3 ABLIM1 KCNJ15 MBIP ANKRD29 C8B SH3BP5 ARHGEF26 FOXP4 CDH16 ZFYVE9 PRKCZ ADGRE3 KCNS1 TUBB1

Column: pone.0071059.s004.xls-Sheet1-Normal_vs_Sarcoidosis
Genes (916): LRRC17 SLC2A5 FDXR ABHD10 E2F8 TDP1 INPP4B MIF CLEC11A CCR5 TCEANC2 SLITRK6 MOSPD1 SPMIP6 FLRT2 COL16A1 SPOCK1 DIO1 FIGNL1 FBXO32 ALDH3A1 SEC24D TSPYL4 NDC1 KIF4A DTYMK GON7 DNMT3A CEP43 GRAMD2B SOWAHA CNIH3 NAP1L3 KCNG1 CENPA MADCAM1 CCDC167 ENTPD1 CPT1C SRGAP3 TRIM55 TMEM107 COL7A1 RRM2 COCH KCNMB1 TBL1X KIAA0930 NEK10 TSPAN33 C5orf15 GART R3HDM1 CDH12 SLC9A9 PARS2 CD180 DNAH9 RNF34 FMO1 MRPL44 CCDC170 CHAF1B NBEA INPP5D BCL2 DYNLRB2 TPBG CPNE5 SLC16A14 LRIG3 DHRS9 FOCAD MIS18A LOXL4 PNOC YIPF5 STRA6 PRSS12 COL11A1 CFAP45 CDH11 GEMIN6 MLIP PBK CLIC6 ASB5 POSTN IFITM1 SPON2 KARS1 GABRP SLC1A3 TTC21A MRPS33 AGT TPX2 LCOR DUSP11 SPAG6 SPOCK3 GPT2 SH3PXD2B CSF1R KCNE1 ADGRB2 SERF2 PIGN CCNI GPR162 TRERF1 MED18 CLSTN1 RIBC2 FAM216A TMEM117 FBXO22 SPICE1 CAPN13 RNF32 IGFBP5 DRC2 SLC1A4 TEKT2 C1orf50 ADH7 CLCA4 FBXW9 UCHL1 TXNDC5 SPP1 NAGA FBN2 CLMP CRISPLD1 RHBDL2 PPIL1 PAK1 CP ANKRD35 BSCL2 CLMN ZMYND10 TMLHE SCAMP5 SLC22A4 NEK1 FGF14 ZNF490 HS3ST2 GLI2 PLPP5 IFT52 SERPINB7 CERS6 GPX2 GPX4 STYXL1 LDLRAD4 UBQLN2 FNDC1 CXXC4 DOK5 ADGRA2 IQCH COL5A2 TRIM68 CAPN5 CEP55 SACK1A CXCL14 TUSC3 CLGN PCSK1 ROPN1L GSDME CD209 SPAG17 AUNIP NME7 ASTN2 DNAI4 ODAD2 TRIM32 CCHCR1 CACNA1C KLHL13 PPP2R2B ATP6V1E2 CIPC ADA2 CEMIP SATB2 CAPSL DNAJC12 KLF12 SRD5A2 POF1B HSPA4L RAB3IL1 BCAS1 DARS2 GPR137B TRIM2 DISC1 GPI CDCA7 ABTB3 SLC29A3 NME5 OIP5 MYCBP KRT15 CTBP2 CCP110 MMP10 AK7 SENP8 ZNF396 SLC25A12 MARK1 GMNN GALNS ASXL2 DNAH3 TSGA10 NIPSNAP3B VWCE ELL3 SIX1 STIL ROR2 XPR1 IGFBP7 MELK TP53BP1 PRRX1 OXTR SCPEP1 CDIN1 PLK1 HIBADH LMO4 ABCD2 CALU TRPV4 FRMD6 KIF21A SNRPA ISLR RAD54B HHLA2 MEAK7 PTPRN2 VPS35 SAA4 DDR2 PACRG PKM PRDX4 B3GNT3 KCNJ1 STMN2 RPL23A MYO7A CABYR TEKT1 MAP1A EFHB NDE1 WDR5B CCDC181 ZKSCAN1 HEPH LYPD1 RHNO1 CASP3 VCAM1 RGS10 DZIP1L FGF13 EIF4G3 SIDT1 MRO SLC39A6 RARRES1 MFAP2 LRRC8D SLC51A LRRC18 PLEK2 ZNF587 TTC9C PDIA6 PCNA LOXL2 PEX12 IRAG1 ACVR2B CCNA1 TMPRSS4 S100A2 CBR3 TFAP2A CCNA2 CD72 RALGPS2 SLC27A2 ZFP64 LARS2 NPAS2 ZNF3 PLD1 SYT11 RNF150 RUVBL2 ADAM23 LTBP1 ITGA11 ODAD4 UNC93B1 CXCL13 ATIC PGF RYR3 ITGBL1 SULF1 SYNJ2 RSPH14 ADAMTS5 BCL11A SERPINF1 MMP2 PRMT6 SHOX2 BMAL2 TSPAN8 FKBP10 HTRA1 RAB26 THBS4 FRK KBTBD6 XPO1 LOX AKR1A1 CTSK ANKRD22 PDLIM4 CDCA8 MAST2 SNX9 DNER TRIM62 PFN2 MEOX1 STOML3 GLIS1 SOX4 PRPS2 C1orf87 BOC MUC20 SERPINB5 COL5A1 ASPN SCGB2A1 CHD4 NUCB2 SOX2 APOBEC3C ABCG4 CHL1 STARD5 UFC1 TCF4 HMMR MDH1 TSNAXIP1 CFAP43 EYA2 RNF130 CENPF PC TEKT3 DST PDE1A MACROH2A2 EXO1 TRMT1L SAR1B ZFP90 SLC2A10 DNAI1 SH3PXD2A NEK2 DZIP1 CYB561A3 SERPINI2 LILRB5 SCARA3 CYP2A13 PAX9 FHL2 PRTFDC1 KRT17 TOP2A WFDC6 FAM3D DNAH7 CCNE1 CHEK1 TRPS1 STYK1 GLYATL1 MMP1 GMDS GSTA3 MOXD1 PIK3AP1 C14orf93 GCNT1 USP28 LIMK1 KCTD11 WDR54 STMN3 SMARCAL1 HMGA2 E2F7 BPIFB1 EPHA3 GLB1L LRRC23 GOLPH3L KIF3A FZD7 TMEM254 DUSP19 PRMT5 HOXB2 PSENEN SYTL3 EFHC1 UBE2H P3H1 SUB1 ZNF691 FMO3 BPIFA1 MPZL1 LRRC73 ELOVL4 SLC16A2 PPAT C20orf96 GTF3A ZNF667 S100B IGFBP4 SPCS3 SFRP4 ATP8B2 IFT54 PTPRT SAXO6 NGEF CLU CRYBB1 FSTL1 CEP19 MMP12 NSF CFAP47 CHI3L1 TRADD CHN1 STRBP CALM3 ZC3H10 NUDT11 PLK4 CSTB LGR4 FAT2 MYCN GRHL3 C22orf15 ARID1B ALOX15 TLK1 DNAI3 PITPNM1 DRC9 GALNT14 JAG1 SLC9D1 F2RL2 RPS19 COMP CLXN CFAP91 SSPN CSTF2 QPCT CD200 ARHGAP22 CD19 SERPINB4 RASSF4 CILP LY9 SLC23A1 LCN2 NUP50 CFAP161 ZFYVE19 SSBP4 BIRC5 AMPD3 ADRA2A ITGB5 DNAI7 SRD5A1 SLAMF7 PCDHB7 SLC39A11 CLDN8 ITGB8 C6orf118 TDO2 GPR87 ANLN SLC13A2 IGFBP2 EYA1 PLPP4 SESN3 SPATS2 FAHD1 C9orf40 TRIP13 ASPM KCNN4 EPHB2 MKS1 DPYS UBD LRRC49 DNM1 THY1 MRPS31 TNFRSF21 CEP128 LUM PROM2 CRLF1 FANCG CAPS GREM1 CETN2 SOAT1 REPIN1 ASB2 OLFML2B LGR6 ITGB4 VILL LXN SLC16A1 RGS17 MS4A8 SPATA18 PIGT MRPS25 POGLUT2 FUT8 DGKA PGPEP1 ZFP3 BNC2 CEP41 RNF175 PIERCE1 SDSL FHOD3 SLC4A8 EPN3 OSBPL6 DNAAF6 TRIM29 MORN3 COL1A2 MRPL38 TMEM45A CPSF3 CACNB3 NTS SLC2A1 SYT12 RAB13 PLEKHH1 PMFBP1 C17orf58 ERICH5 FCGBP LEF1 UHRF1 DNAAF4 ST6GALNAC1 PTOV1 POU2AF1 FZD3 PPP1R16A CDC20 EFNA4 GGH CHRD KLHL6 DNAAF2 BMF CALML4 MAP1B FREM1 SLAMF6 FAM20C DERL1 SMO KIF3C ADAM12 DYNLL1 SPATA4 MMP13 SNCAIP SLC35F2 HS3ST3A1 SERPINA6 ST6GAL1 AVEN BTG4 WDHD1 NOA1 CROT DDIT4L IPO11 KDELR3 ASIC1 NPTX2 PDIA4 MPC2 NGFR SLC4A11 CYP2J2 FUT2 C1QTNF6 FBL CRISP2 ESRRG HS3ST1 KATNAL2 SAMD15 GDA ADORA3 ERGIC3 TRAF5 GLT8D2 NEK11 SLAMF8 TNN MMP7 PAPLN TRPM2 FMN2 PDZRN3 MARCKSL1 BRINP3 ATP5MJ COL1A1 DENND2D PZP C22orf23 KCNN3 CEP83 CD4 MYB BMPR1B BLNK AK8 STAT2 SCRG1 TMTC4 SLC44A4 SIX4 SLC39A9 FECH NR1H3 KIAA0586 PRXL2A EHHADH CDC6 PKIB KIF19 COL8A2 ELK3 CLDN14 GFM2 ABCC5 KCNJ16 NDP SUFU CST1 IFT172 ATOX1 LY96 SUSD4 HMGB3 FSIP1 AGBL2 LTF DYRK2 PERP TNFSF11 RUNX2 MAGED4 TMEM230 PLCD4 CIMIP1 LRRN1 ZNF606 ACTR3B RLN2 SPATS1 PTGFRN COL17A1 KIF11 CD38 IL13RA2 ZNF521 LAMP5 PTPRZ1 HEY2 PSD3 PCYT1B VTCN1 MXRA5 C11orf16 TF CAPS2 NPAS3 CDKN2C UGDH DNAJA4 WDR49 STEAP3 LRRC4C GM2A DNAJC10 ABCA13 COL15A1 B4GALT4 GYG2 MSMB NID2 NAT1 CCNB1 MAFB GLI1 PCBD2 PTHLH C8orf34 DZANK1 SERPINB13 MMP14 MAN1C1 ARMH4 TUB HTRA3 ESCO2 TPGS2 SYTL1 SPCS1 CIDEB LPP STK33 MYBPC2 CROCC ITGA7 CXCL6 EMILIN1 SLN CTSB NHS CAP2 MUC4 CNTN3 CLCA2 NEK4 COL24A1 NSG1 CD84 ENC1 ATP12A ZSCAN4 PLPP2 C6 EFNB3 RUVBL1 MMP3 AZIN1 SFRP2 NAV1 SULF2 TRIM65 SMARCC1 TPM4 ZNF214 PAICS SEMA3A TCFL5 TNFSF13B KRT5 TWIST1 PARD6G PURA WDR35 ARMC2 LY75 TMEM69 CDH2 C19orf12 GDI2 AGPAT5 LRRC46 SMPX BUB1B WIPI1 CCDC3 CFB ETV6 TFB1M COL3A1 SLC7A6OS CCNB2 TSPAN6 DYM SPA17 PLA2G7 CLDN10 FABP6 CPNE7 BBOF1 CHST9 MKI67 BAAT CXXC5 PRSS23 SERTAD2 TNC LGALS8 CDCA5 SEMA3C CCL8 GLT8D1 MMP11 GJB5 PAK3 SLC18B1 ZDHHC13 COLQ COX6B1 KCNMA1 AMPH PPOX GALNT6 SYTL2 C1R CEP126 PRCP ZNF264 CCL19 APOE RBM24 PLTP WDR12 FAIM QNG1 PFKP PSMA5 COG5 ZNF436 MCM6 CUEDC2 PSAT1 GPR135 ADAMTSL1 ACVR1 LOXL1 PIP NEK6 AIM2 MSH3 PRDX3 STK38 LRRC34 WNT5B HMCN1 SPAG4 ASCC3 ROBO1 RCN1 DEPDC1B MDK DLG5 NUP43 DZIP3 PPP1R36

Column: pone.0071059.s004.xls-Sheet1-Unnamed_10
Genes (173): AGRP VEGFD LAMA3 CNTN6 HMGCS1 PTPN5 NDRG4 TIMP3 SH3GL3 MYRF DOT1L FXYD4 PITPNM2 ADAMTS8 DCAF1 SLIT2 RBM3 AMOTL2 MTARC1 LAMP3 LMO7 PTPN21 RBP2 DLC1 F3 HYAL1 HEYL VEPH1 SLCO1A2 CYP3A5 LDLR CDKL2 GRIA1 SUSD2 ICAM5 NKD1 PLA2G3 ADRB2 KCTD14 JPH1 FKBP1B HMGCS2 NOTCH4 CCNB3 GATA2 AGER RHOBTB2 EGFL7 TCAP ZNF165 FASN HHIP TMEM88 EFCC1 MAFK EMP2 CYP51A1 CHRM3 MPP3 TSPAN7 MAPT TNNC1 CTNND2 DPP6 ADRB1 ACOXL SELENBP1 LSS SCHIP1 KLF2 SFTPD CGNL1 PNMT RASSF7 CHCHD7 BEX2 NPHS1 HOXA6 DGKD ABCA3 PLA2G1B PIGA LGI3 LGALSL SLC5A9 S100A3 COLGALT2 RASGRP2 AMBP INMT ECHDC2 MISO1 TMEM97 FZD5 CACNB1 MAP3K6 APOH C1orf21 BEX1 GAB2 BDNF ASRGL1 DAPK2 HSD17B6 ANKRD29 NINJ2 INPP1 RAB17 ETS2 EIF5 PRKCZ UNC13D PKNOX2 JUND ZNF655 CAVIN2 KLF6 BMP2 HPCAL1 HIF3A CRTAC1 LGALS4 SEMA3B MAPK4 C1orf198 CAV1 TOX TSPYL2 PGC ARHGEF26 STX11 KIF13A TTN AHNAK ERG ICAM4 FADS3 TUFT1 F11 UPK2 DENND3 AKAP13 RASIP1 TMC7 EPAS1 PRX SLC22A3 CA4 GPM6A MATN3 ANGPTL7 ARID3B PVR SPRING1 CACNA2D2 SPRY4 IL13 ACP3 FGFR4 GOLT1A SLC26A9 ACADL WWC3 LONRF3 TENT5B TAMALIN MICAL2 PTPRB SEC14L4 P3H2 PDZD2 ANXA3 SGCG

Column: pone.0071059.s004.xls-Sheet1-IPF_vs_Sarcoidosis
Genes (2028): AVPR1A TMEM254 MRPL48 PDZD7 CLU SLC6A16 PDSS2 PAFAH1B3 STK38 CLDN12 SLC4A3 ALKBH5 DYNLT1 IGFBP5 GAS7 HS6ST2 PTPN3 RHBG STOX2 WNT5B OSBPL7 SAYSD1 CP UPK1B CAPN9 CFAP46 TMED10 RNF103 KLHL21 SMIM19 DET1 DIO1 PRSS22 LY6D CRLF1 ARVCF NASP BMPR1B ZNF287 SUDS3 JPH2 PROC SMPD2 PHYHIP LRRC23 CCT6B SLITRK3 PNMA3 GUCY2F CSTPP1 CA5B CFTR E2F8 FAXC PLPP5 C17orf75 GJB5 COL17A1 SOD1 BOLA1 FOXA3 GP2 TFF1 SPDEF GRHL1 UCHL3 SMYD5 MMAB FMO4 MTX2 CHST9 ZMAT4 AGR2 CES2 CDS1 RPL4 RAB37 PAQR4 VANGL1 KLHDC8A SCG2 PSAT1 AQP3 SH3BP4 CD207 LARP6 DIDO1 REPIN1 CPXM2 NUDT5 DROSHA NRXN2 SCAMP5 COQ8B UNC93B1 RBM23 GPRC5C GMDS CMYA5 ARPC1A CROCC GLYATL1 TSPAN6 URI1 HOOK1 GIPC2 ZNF3 VPS35 NEIL2 KISS1R RITA1 STYK1 PHIP HS6ST3 LRRC43 FUT2 NELFE SKIC8 PROK1 LEP MRPS28 CEP19 SAFB TTC21A SLC27A1 ZFYVE21 STAU1 DECR2 BCL2L14 GATAD1 VDAC3 MLYCD CEP170B GEMIN6 NDUFA10 ING5 KCNH4 TMEM45B PTGFR FOXN4 EFNA4 SACK1A TPST1 AP3B2 DNAL4 CLMN LIN7B EPS8 CCDC171 SLITRK6 NUBPL MYOD1 RTN4IP1 CEP83 TMEM14A TOMM34 ASTN2 AKAP3 H1-0 RRM1 CNKSR1 ETFB GPR137 AURKAIP1 OGFOD2 CHMP4B ATP6V1E2 FUCA1 SLC25A4 AKAP6 CLNS1A NPFFR2 ST6GAL1 VPS13D WEE1 OSBPL3 DHRS3 DUSP15 TAF6 PCNX4 CCDC3 ABCA5 RAB6B ANXA11 NPHP1 CLOCK PARK7 ACP6 IARS2 FZD3 CLDN10 TCEA2 RNF170 ESRRG CHAD SLC27A2 BCKDHB PDIA4 IRF2BP1 ABI2 CEP41 CYB5D1 ADGRL1 JADE1 SCIN CYB5D2 CHRNA4 GAD1 SCN4B TNFRSF19 ARHGAP1 NBEA TLE5 ELP1 PARP2 SLC7A1 ATXN10 ANKMY2 SMPX TRIM29 LRRC3 OSR2 ALDH7A1 PTPRZ1 EPS8L2 CXCL6 GATD3 GSS TRIM55 TMEM54 SERPINB13 MROH8 COQ10A GSC VRK1 TMEM17 TM7SF2 INHBB PPP1R11 AHI1 H3-4 EEF1G B3GNT4 TSPOAP1 GTF2F1 MCCC2 C1orf35 OCA2 GRAMD1C DSG3 GALK2 TMEM59 PHYHD1 TMPRSS3 KRT15 ANK3 PDZD4 CMIP BAIAP3 LRIG3 LY6H LRRC71 TPBG SPAG16 KCNQ1 BNIPL SAMD15 DYNLRB2 CDC16 NEK10 PLAAT4 ADGRF4 F2RL1 ECHS1 GOLGA2 ANXA9 FOXQ1 LGR4 WNT10A CDC42EP3 YIF1A PPP1R3F PGBDF PRPS2 FDXR RPL8 WDR5B CA3 SERPINA6 FAM222B RNF32 SLC4A8 CACNA1G TOMM20 PCYT1B ABCA12 AACS GOT1 CCDC24 KDF1 ADGRB2 ZNF266 PTS CACNG6 PCBD2 ACSS1 CSNK2A2 THAP7 CORO2B MEGF10 PDE9A TSGA10 TRIM68 GLT8D1 CRISP2 KIF13B PRDX5 EIPR1 ERCC3 THRSP NOX1 CCT3 PLCB4 KMT5C BANF1 CLCA2 MC5R PPID STK32B KLK11 EHMT1 SLC15A2 CD38 DNAH1 INTS14 CHST8 FRS3 PPIE SLC4A4 SST TEAD3 FBXO25 SLCO1B3 SPINK2 TRPV1 LRRC47 NDUFAB1 WDTC1 SPINT1 CACHD1 CHAC1 EPHA2 PRPS1 LRBA BLOC1S4 EHF DUOX1 CARF ACOX2 SCGB3A1 ZNHIT2 WARS2 RAB28 COL23A1 LTF MBTPS1 IQCB1 PDCD4 DHRS7B WNT9A DGKB ADPRS RASAL1 GYG2 DNAH5 PLAAT2 DUOX2 SLC4A11 CEP72 POF1B SLC9D1 WHRN ARHGEF4 SLC45A3 TBL2 IFT52 TSPAN8 CSTF2 BIN3 OFD1 MYEF2 SERPINI2 PARD6G MEN1 PHB2 LLGL1 SAFB2 TTLL1 STRA6 GSTO2 CDIN1 RHBDL2 CEP43 CPEB1 FAM50B GALNS MAT1A SLPI TOB1 ATIC MDK ARFIP2 HPS4 UGT8 CIDEB CAPN10 DENND2B PACRG RAB11FIP4 PEX10 FARP2 CNTRL POLR3E RBBP9 LPA WDR73 CFAP68 CYP2S1 DRC2 SNAPC4 SLC28A2 CNOT6 LIAS MAP6D1 BBS1 IGFBP6 DTX3 UBE4B CHL1 STAR MGST1 CEP126 CHCHD4 SFRP1 SLX9 MRPS7 CDKN2A ZNF396 DNAI7 WDR45B LHX6 C9orf43 COX6B2 HRK GTF2IRD1 OXCT1 RPRML COQ4 BSCL2 PAGR1 C20orf96 HHAT PLXNB1 OSBPL6 KCNJ14 ORC4 TSACC ENTPD2 PRRG4 CELSR2 ANKRD35 SLC5A1 SS18 AHCY PLEKHH1 FAM241B ATP12A DIXDC1 ADH7 ECEL1 CELSR1 DDX54 ARL1 TF ERICH5 RPL10A KCNE1 APCDD1 MYH14 CARS1 GRM7 KCNK5 CCDC51 CYP2A13 MGAT5 SLC30A9 SLC22A5 SPTBN4 PEX7 FRMD5 BRCA1 HEMK1 EFHC1 RHEBL1 SMO HSF2 RAET1E SPSB2 TENT5C ATP6V0A4 F12 MANEAL KATNIP SPAG7 MIS12 MYO15A OXTR FABP6 SMAD3 NOP53 MAGEF1 ABAT CEACAM7 RBM4B SERP1 ATP1B1 CCT2 ROPN1L SERAC1 WNK4 KNDC1 MET FMN2 KLHDC2 GALNT6 SLC1A4 TFAP2C ALDH3B1 BAG1 FLAD1 GABRB3 SPINT2 EPB41L4B RPRM CCDC170 FAM3C FNDC11 MAP1A PSD3 ZNF664 REEP2 ZNF707 EML2 C5orf15 SLC2A4 ZBTB12 COG7 TMEM14C PHPT1 PMM1 TLCD1 SIRT7 COL21A1 SNTG2 SLC51A NOS1AP NDUFS6 PLPP2 ELL3 KLK9 PSMB5 PIGH KRT5 OXSM NCOA6 C1QTNF4 ZNF165 TG MRPL33 MS4A8 SLC2A11 PORCN PLA2G10 GOLPH3L CYP4F8 TTC12 FXYD3 SCLY VIT CNTN5 TMTC4 ASB5 WDR35 BBS2 SH2D3A AKAP9 SPATA4 CFI ALG14 ZKSCAN1 HGD KCNN3 DLEC1 BPIFB2 NF2 KIFAP3 RGS17 SORBS2 RFX3 ABCA4 PLEKHH3 TPGS2 SRI SSH3 DNAJC12 PTPRS ZNF544 ZNF232 RUNX2 RBM15B ZDHHC13 ODF2 KLK10 AGPAT5 GCNT1 SLC35B2 AZGP1 SSTR5 FAT2 SYNE2 ZCWPW1 C4BPB CUTA NRG2 IGFBP2 RAB40B ALB RDH5 APOM PCSK5 PIGR LRP3 ROM1 CRABP2 DYRK3 INAVA SIPA1L1 CCDC181 CREB3L4 OXGR1 LGTN ZMAT2 MYO1D SLN PRG2 BICRA ARL6 NPAS1 DCPS PEX1 KREMEN2 FAM216A AGO1 SRGAP3 SNCAIP ZNRD2 BBS5 MIMS2 MCM2 STYXL1 ACY3 SRD5A2 TPPP BCAS1 WDR77 DMGDH SAA4 NEK1 RHOD C11orf16 LSM4 FBXO31 DPF2 BAIAP2L1 CAPS2 GPT MORN1 XYLT2 NTS MAPRE3 TIMP4 MED25 IQCH TNFRSF11A SENP8 PUDP COLEC11 SUCLG1 RAD50 PYCR1 KIF19 RPL23A LRRN1 RXYLT1 POLI DDB2 PERP VGLL4 GRM5 PIAS3 SLC13A2 LIX1 LRG1 CKMT2 TESMIN RDH12 NSG1 PAK1 NT5DC1 ARMC6 SPACA3 DUSP23 NGEF A4GALT NR5A1 AFP TGM3 CACNG1 RIBC2 KCNH2 SREBF1 KIF1A NUDT2 TMPRSS13 ARL3 SPRYD3 TMC5 NIPSNAP2 DALRD3 KLK13 PHKG1 AKR1B10 ECI2 NEK4 AKAP1 DNAH3 PENK NUDT6 MYO5C HSD17B2 SATB1 CDKL3 BSPRY FGF20 CALR3 HSPBP1 CYP26A1 MRPL23 PRUNE1 C19orf18 CERS4 PNPLA4 MTA3 FTSJ1 PAEP PEX11A EFS CLGN PFKFB1 CLTA SUSD4 TRPV4 MCPH1 ZBTB3 PACSIN1 NCDN IPO11 CEP290 RTN4RL1 TFB2M TSC22D1 SAMD10 DRD1 B3GAT1 CDRT4 TNNI2 LIG1 PEX14 ANKRA2 AGBL2 PHKG2 SLC27A5 TM9SF2 SIX1 NPHP4 TMED1 HINT1 RAB3B NT5DC3 C1orf87 MTMR2 FBXL13 DUSP14 PROM2 MRPL53 EPB41L1 MEOX1 REEP1 ATAT1 POLR1C CSMD1 MRPL9 PIGZ FAM53B CHN2 CEP70 XPR1 TGM7 TRIM32 ETNK2 CABIN1 CRB1 MRPL52 MAP1B GGA1 ERBB4 MED31 LRRC34 DMTN SLC67A1 ALDH1A1 GCC2 UCP3 ARMC12 ELMOD1 PIP CNTFR CAPS PARP16 PIGV GNAZ CRISPLD1 RPS6KA5 PRSS12 SPAG1 POMGNT2 RNF183 SYNGR1 POMT2 LRRC4 BCAS4 DLG3 ZNF473 SIN3A MECP2 STK11 TRAP1 MROH7 MLIP RGS14 TEDC2 RPUSD4 BBS4 ASB13 PEX6 MRPL11 LGI1 CAP2 NEU4 EFNB3 DYNC2I1 GON7 PLAC8 BPIFB1 NGFR MTFR1L ZNF446 SERTAD4 PPIL1 FGF13 PSME3 NSMCE3 CFAP57 NDUFB10 TTC22 RSPH14 DZIP1 MRPS18B STK33 PARD6A SSBP4 AMACR GREM2 ACAD8 SMYD2 WRNIP1 RLN2 GPR143 ZSCAN4 CASP9 CHAF1B CHGB SIDT1 SLC60A1 NIF3L1 NEXMIF EPHX1 PPP1R7 PHF2 ANAPC4 GNMT DNAJA3 NARF CACNA1B CCDC69 SLC2A1 MST1R CNFN RTL3 STX8 DPP10 DUS4L MAP3K13 TSNAXIP1 CFAP47 NELL1 CNIH2 PPP1R1A SARS2 USP21 QTGAL ADGRA3 CAPN5 ZMYND10 CETN3 DRD2 THBS4 GIPR SMARCD2 POLR2B LY6G5C IFT140 FUT3 NPAS3 NAT8 TBCA CCDC28A WDR54 SLC23A1 MKS1 ATOH7 NECTIN4 GID8 ZNF875 SLC25A29 LOXL4 DDX1 PPME1 LRRC49 SCGB1A1 INSL5 ABCB6 GRIN2C MECR OSBPL2 CEP164 NHS GMNN SLC39A6 PRRG2 SLC39A11 SOAT2 LRRC61 BBOF1 CLDN7 DNAH7 USP2 BDKRB1 PDE6B CROT TIMELESS MRPS27 PYCR2 SLC44A4 YAE1 HS3ST1 CFAP100 PROSER2 POLR3F IL20RA DLG5 PDZRN4 CAST TAX1BP1 SPOCK3 DSP JUP PIGF SCYL3 HMGA2 ARV1 GPX2 ZNF23 PARS2 PYCR3 SERPINB5 STEAP3 PRMT6 IL22RA1 SLC22A4 SYT13 ISOC2 POLD2 L2HGDH BCR RHBDL1 BPIFA1 TRADD TMT1A GAREM1 RUNDC1 PSMC5 MACROH2A2 RND2 GNAL IFT20 SIRT5 CCKBR ANAPC5 GPX4 IFT38 KCNJ16 KIAA0319L LYNX1 SHANK2 MMP10 TTC19 ANAPC13 LARGE2 NSF SCGB3A2 FIBP COCH MISP PFN2 METTL25B H2AC8 WWOX ENDOG DNAI4 SPSB3 SPHK2 HECTD1 ALMS1 DNAI1 TMED2 MPP7 SFRP2 ATP1A2 GPT2 ELMO3 LZTFL1 SMARCA4 EEF2K RPGR DMAP1 GOLGB1 CAPN13 EMC4 STAC2 MRPL35 PDE2A DST SEMA3A UTP25 DUSP26 KLC2 C9orf50 COQ7 PAGE5 ZCCHC12 ZFP3 CNOT1 VWCE FBXO2 C17orf58 SFT2D3 PCSK4 TEPSIN ANKZF1 CIMIP1 TAGLN3 CIPC DDIT4 ATOSA HTR4 KRT23 CA9 CYP2J2 B4GALNT3 C1orf122 SLC5A5 KCNH3 MPC2 GAPVD1 KLF5 CCDC8 CXXC4 DTNB MLF1 ACYP1 DAPP1 BLCAP GOLGA1 GLCE CD59 MOCOS STUB1 TBC1D19 GNB5 TMEM107 ARMC2 RAI1 TSPAN3 GPR87 OPLAH SLC7A9 INPP5E TP53INP1 PDLIM4 MRPS31 CERS6 GRAMD2B ODAD2 AZIN1 TLR5 IMPDH2 ANGPTL6 LCN2 ING2 ANKEF1 ABTB3 MBD6 ERGIC3 MMP7 PLA2G6 IPO4 C10orf95 PTPRH PFAS TBX6 PHKA1 ZNF551 TASP1 MAPK15 PPP1R14C DZIP1L HDHD3 KLHL26 IFT74 MORF4L2 MRPL16 COPS4 GOLGA3 CCPG1 MARVELD3 DHODH CMAS TP73 LETMD1 NMNAT3 COMP B3GNT3 SPATS1 PHTF1 PSMD10 SCGB2A1 ODAD4 SPCS1 COG2 CCNA1 SCCPDH TTLL10 WNT10B TMEM14B CHMP4C CFAP298 SLC13A3 DGUOK FOCAD SLC16A9 GCLM GFPT1 COQ6 CLASRP KIAA1191 NT5E PTK6 LRRC18 NPAS2 PPP2R2B SLC38A4 ASB2 SSBP2 BCL2L10 TIMM23 MRPL45 ASB1 PNLDC1 GMPR2 NXPE4 CFAP45 MOCS3 SIPA1L3 ST7L SH3BGRL2 ALDH1L1 ZBTB9 DZANK1 TTLL3 WDR46 CHERP CD164 CDCP1 EBNA1BP2 GRHL2 GTF2B ZNF606 ELOF1 CDK5RAP1 FAIM BDKRB2 PIERCE1 TFAP2A POLR3C CRADD COL4A6 RABEP2 OMA1 SCRG1 RCCD1 ZNF214 ACVR1 GABRP SIL1 COL4A5 SLC52A1 OSBP HAX1 TRAF3IP2 DHX57 ZNF212 ZBTB7C ITGB4 PPP1R36 IGF2BP2 CHURC1 ZNF561 RPUSD2 ADCY2 LRRC56 OAT ARHGEF16 STOML2 TIGD5 TMEM79 RRS1 RHNO1 ACY1 SHBG GDF9 WNK2 HDLBP GSTA3 ASIC4 IFT122 SRP9 ADPRHL1 MNAT1 VILL SAXO6 SCPEP1 SH3GLB2 NKIRAS1 UXT SINHCAF C22orf15 CBX7 SMPD3 ADORA2B PCK1 LAMA1 CYP4B1 EPHX2 ROBO3 ZNF398 RNF39 HIBADH CUBN GPR162 CLIC6 ITGA7 NOA1 NEK11 FZR1 TBL1X KLHDC7A DHX40 LLGL2 PI4K2B LDHB PLXDC1 NAT1 EBAG9 ITGB3BP NUCB2 CLDN8 B3GNT7 IL17RD SCARA3 PSENEN CASQ2 DIRAS3 PGM5 TCEANC2 TM9SF1 HMBS LANCL2 COPRS TOM1L1 LARP1 RDH13 CDH1 NYX ACAD9 KCTD11 LRRC8E ARMCX5 MAN1A2 PCBD1 AR POLR2H PROCA1 TRIM31 KCNK4 MOSPD1 ENTPD3 EDF1 SOX1 OSBPL10 ZMPSTE24 DNAAF2 SPMIP6 DNAI3 INPP4B AIG1 IFT88 TTC16 ZNF334 GPR62 HYLS1 TSPYL4 FGF14 TTYH1 UFC1 CLXN ARSD ASIC1 SPA17 MAPKBP1 CDON TRAF7 GLS2 THYN1 C8orf34 GALNT14 FARS2 BCL11A SSRP1 PC MYG1 RNF185 SMURF1 FRK CACNB3 AUTS2 ENAH FOXP2 ST6GALNAC2 MORN3 LAYN CDKN2C KDM8 ELOB POLR2I NTF3 WASHC3 HSP90AA1 SCNN1B TULP3 ABCC2 PRMT8 CNNM4 DXO RERE PEX11G ZNF264 LRFN3 DNER ESPN SDC1 PDLIM3 LYPD1 MYB DMD TRIM2 CCHCR1 AK7 ABCA13 ADGRB1 CARD14 S100P CBX8 EYA2 HSPA4L AMPD3 GAMT XDH DIRAS2 TEKT1 UGDH TBC1D13 MYH7B LY75 PAX9 CSNK1A1 LCMT2 C6 ECI1 ATP5MF MMACHC MEA1 CHST4 ZNF16 GPR156 DNAJC10 CYFIP2 ALDH4A1 CPD DNAAF4 UQCRC1 FLNB C9orf72 RALGPS2 LRRC73 ASIC3 ARMC9 CEP250 IFT57 PIGT MST1 KCNG1 BSND ANXA13 C6orf118 RUNX1 LDOC1 RPS24 FKBPL STX18 TRIM17 GNB3 YTHDF1 PPP1R16A HOOK2 IDE DDIT4L RHBDL3 ZNF688 DNAH11 SSX2IP ZG16 MRPS24 TMEM40 WFDC6 LXN DYRK1B MGMT HNF4G IFT54 ABCD2 AARSD1 ADAMTS13 DDR1 TRIM41 DDX50 STK36 CSTL1 MYCBP PWWP3B BEX2 HSPH1 ANAPC15 TNFRSF21 ULK3 AGBL4 WIPI1 PTPRT PNCK NAV2 SLC25A17 PLEKHG6 CA10 PSMC3IP CCT7 ALDH3A1 KIF21A ZNF19 ZFYVE19 SS18L1 ZNF311 TMEM98 CYP4F12 KIF6 MTFMT PGAP4 DZIP3 NVL KATNAL2 POFUT2 PITPNM1 DNAAF6 TJP3 HEY2 DUSP19 BHMT2 NANS CACNA1I FCGBP ZNHIT3 KLHDC4 ZNF211 BMP7 DVL2 SNTB1 ODF1 KLK12 SCAMP1 MIGA2 EYA1 LGR6 TRIM26 TMEM237 IRF6 DRC4 FHOD3 CHST13 EVA1C RPS6KA6 BBOX1 MIEF2 CAPSL MUC4 TRIP11 SIX4 ABCB9 RBM24 NEIL1 DPAGT1 FHL2 VSNL1 CMTM4 DNALI1 CHRNB4 GCSAM ADGRG1 MTFR1 TEKT2 CC2D1A DNAJB2 H2AC4 MAEA KCNK1 CETN2 ZNF653 ST6GALNAC1 PCM1 STRBP PLEKHB1 CNGA3 FA2H RUVBL2 RIOX2 GRTP1 TOR3A E2F7 CDK5RAP3 AHSA1 TNN CNGB1 NAA38 SPAG17 TCN1 MIPEP BUD23 OTUB1 RAB26 DRC9 NUDT15 QTRT1 CELSR3 SCNN1A WDR49 ZFP90 TMEM234 MRPL38 NUP37 AGT KLHL6 HESX1 ALKBH3 SLC13A4 TP53INP2 SYTL3 WDR19 UNC79 SPATA6L VPS25 STOML3 SPOCK1 DLX4 CDH8 TUSC2 KATNB1 LCMT1 RPP38 MRPL51 MTRES1 RALGPS1 TULP1 SYT12 RAMP1 ERBB3 KLHL14 NT5C3B SNTA1 RNASE4 MSMB SALL4 KIF3B TEKT3 METAP1 MUTYH ME3 SF3B2 IRX5 CLUL1 RYR1 CALML4 KRT19 CTBP2 ABHD10 CPLANE2 SYTL1 CSPP1 NABP2 LRRC46 FBXL18 DLL1 ANKMY1 TMEM69 STK24 ZNF415 ATG9B RP1 TCP11 LRRC45 MAK CACNA2D4 LDLRAD4 PLEKHA6 BARD1 TRIM37 SCRN2 SLC16A5 SNX7 IFT80 LTB4R2 GSTZ1 HEXIM2 PAQR7 HOMER2 CLDN3 SPAG8 GFM2 TMEM61 DNAJA4 COX7A2 KCNA5 AMPD1 FIS1 TRMT10A NEK2 COL9A3 ITIH6 TMCO4 OVGP1 SLC25A14 CHGA CFAP91 SEMA3C ATP6V1D MRPS9 MDC1 BTRC PPM1E ESR2 DERL2 DEAF1 ACTR3B FOXE1 CDH12 CCP110 GADD45G FSIP1 DNTTIP1 TRAPPC6A SLC7A4 PPOX LRIG1 PLN CLSTN2 SPAG6 FAM3D PAICS C20orf141 CYP2C8 CLCA4 ZNF157 BTG4 OR8B8 OGDHL TRAF4 CALCA GLIS1 RYR3 SPTBN2 MUC20 NEK8 KLC4 FUT8 SLC35A3 MSH3 CHCHD1 NME5 HHLA2 HSD17B8 CYB5A SLC4A5 CFAP410 TMPRSS4 TRIM45 MESP1 ALDH5A1 ARFGAP3 SERINC2 HMGN3 KRT4 NMU PRR7 RNF25 NPEPL1 SACK1F CALML6 CLDN1 MARK1 MRPS26 TNKS LAS1L RHOU DHRS9 RORB TP53BP1 COL9A2 HMGB3 COG1 MMP11 NFIA CEACAM5 IQCC TTC5 CHRNA10 BCL7A TUSC3 FBXW9 RPA1 TUBAL3 MRPS23 SHMT1 UCP2 CCN2 ZFP64 ALDH3B2 TUBGCP5 GRHL3 SLC16A11 CDH26 SF3B5 PZP CEP57 COL7A1 HEBP2 MANBAL SPICE1 SPATA18 KCNJ1 TCP10L PIK3R2 TBP MTX1 INTS15 APH1B CNTN3 PANX2 CHMP2A RPA3 FBL SMOC1 TFAP2B TTC8 SLC25A12 CFB PKIB STARD10 C11orf52 BTC MYOC C3orf18 YBX2 GRP ABCC5 VWA7 ABHD6 CHCHD6 PTPRN2 SSB LRP2BP MRPS18A GDAP1 KRT17 PCNT ZNF133 PTDSS2 CCDC25 DUS1L WNT4 GSN CA8 RARRES1 PEX11B CAMK2B ATR NR2F6 ABITRAM S100A2 RORC GTF3C3 CABYR CDK7 IL5RA FGFR3 KCNF1 ITGB8 NUBP1 CILK1 ATP2A2 GFUS DHX32 VTCN1 THADA CLSTN1 NUDT16L1 ZNF180 FKBP2 EPN3 NPM2 SYTL2 GMPPB SACK1E RHPN1 ZFYVE27 NBR1 EPS8L1 SLC2A10 TUB ALOX15 GCNT3 NELFCD KIF9 CDT1 ACE2 TSEN34 KLK14 TRMT1L SRP68 MAP7 CUL7 SYT8 RNASEH2A RPL36AL OTX1 PHGDH BNC1 IFT172 CAPN1 SOX21 REEP6 POMT1 C2orf15 ZNF554 TRPT1 ABHD1 ITGB1BP2 CHCHD5 SFI1 MYRIP SOWAHA MRPL49 THAP10 SLC18B1 CFAP161 SIX2 EFHB ABHD11 PGRMC1 CAMK2G UBE3B DNPH1 DYNLL1 USP46 NUP88 GHRL SNRPD2 SLC41A3 TNNT3 HCCS GLB1L COPS6 TRIP13 ENPP5 RNF150 VPS26B SYAP1 FBXO34 UBE2T SFXN2 RUVBL1 DNAH9 RDH14 MEAK7 SCGN B4GALT4 DNAJC17 BNIP1 RFX2 SRR SPSB1 SIRT3 AP4M1 POLD3 PLS1 LHPP ALYREF FGFR2 STK39 CDK5RAP2 TLCD3A PAK6 DKKL1 ORC3 TACR2 CFAP43 AQP10 TPD52L1 KIF3A FYCO1 SPATA6 SOX9 KLHL13 PLA2G4B HDAC1 PITX1 SOX2 NME7 USP28 FUNDC1 ADRA2A CLBA1 PRRX2 GDF15 FZD6 IRX3 POLE4 NET1 IFT22 ATP5IF1 ALG5 CYP39A1 ABHD14A GPR135 PARP3 DAP SLC6A20 PAIP1 TMPRSS11E NMNAT2 CRY2 C22orf23 GDA TMED3 AQP6 NPHS2 GPC1 ASL FBXO24 ZC3H8 TMEM45A AK8
